Source: Rummagene, which extracts columns of genes from supplementary tables. Genes are given as human symbols even where the study used another organism, and not in the table's order.

Genes (25): IGF2 PPARA MMS22L ACTN3 UCP2 ADRB2 GALNTL6 TRHR AGT NOS3 PHACTR1 BDNF CPNE5 ACE AR LRPPRC PPARGC1A IGSF3 PPARG CDKN1A KDR AMPD1 HFE MYBPC3 WWC1
Column: sports-12-00307.nxml-Table_1-Gene

Paper: PMC11598473
